Paper: PMC4523098
Source: Rummagene, which extracts columns of genes from supplementary tables. Genes are given as human symbols even where the study used another organism, and not in the table's order.

Column: v1.xml-Table_1-Unnamed_0
Genes (9): MYLIP, SREBF2, HMGCR, SREBF1, LDLR, SORT1, PCSK9, GAPDH, FASN
